Paper: PMC6097289
Gene lists read by software from the paper's tables and supplementary files (Rummagene). Names were converted to human gene symbols, whatever the organism studied; row order is not kept.

Column: 12875_2018_Article_826.nxml--Unnamed_0
Caption: A total of 252 patients took part in the study. Table **1**  Demographic data of participating patients and outcomes for each GPGP1GP2GP3GP4GP5GP6GP7GP8GP9All Pt
Genes (6): CD36 GTPBP1 GP6 GP5 GP9 GP2
